Gene lists read by software from the paper's tables and supplementary files (Rummagene). Names were converted to human gene symbols, whatever the organism studied; row order is not kept.

Genes (488): ABHD6, ACAP2, ACSL5, ADAM11, ADAM20, ADAM22, ADAMTS2, ADAMTS6, ADAMTS7, ADAR, ADCY1, ADGRE1, ADGRV1, ADH1B, AGAP2, AGTPBP1, AGXT, AHNAK, ALPG, ALPK3, ALPP, ANGPT1, ANKRD2, AOX1, AP1G2, AP1M2, AP4E1, AP5Z1, APBB1IP, APOL1, APOL2, APOL3, APOL6, AQP3, ARB2A, ARHGEF26, ARID5B, ARL4C, ART4, ATF3, ATG16L1, ATP10D, ATP2C2, ATP4A, B2M, BAAT, BACH1, BATF3, BCO1, BMP2, BMP6, BMPR1B, BSPRY, BST2, BTN3A2, BTN3A3, BTRC, C1R, C1RL, C1S, C3, CADPS, CALB1, CALCOCO2, CASP1, CASP4, CASP7, CAT, CCDC68, CCL8, CCND2, CCNP, CD22, CD2AP, CD38, CD40, CD47, CD6, CD74, CD86, CD8B, CDC14A, CDC42EP4, CDK18, CDKN1C, CEACAM1, CEP152, CERK, CFB, CFH, CHI3L1, CIB2, CLDN3, CLEC1B, CLTB, CNTN1, CNTNAP2, COL1A1, COL4A3, CPE, CPM, CRH, CRYAB, CSF2, CST2, CSTF2T, CTDSPL, CTNND2, CTSL, CTSS, CTSZ, CUL3, CUL9, CXCL2, CXCL3, CXCL5, CYLD, CYP27A1, CYP3A43, CYP3A5, CYTH1, DDX60, DEPTOR, DIDO1, DIO2, DKK3, DNAJC4, DOCK4, DOCK9, DOK3, DPT, DPYD, DRAM1, DSCAM, DUOX2, EFS, EGR2, EIF2AK2, ELF4, EML2, EPHX2, ERAP1, ERAP2, ERCC8, ERP44, EVC, FAM204A, FANCA, FAS, FBLN1, FGF1, FGF9, FGFR2, FGFR4, FLT3LG, FOSL2, FOXN3, FUT4, FUT9, FYN, FZD10, GAB1, GABBR1, GAL3ST1, GAP43, GATA3, GBP1, GBP2, GCM1, GDF2, GDNF, GDPD5, GH1, GH2, GKN1, GLS, GMIP, GNL3L, GOLGA8A, GPRC5B, GREM1, GRK4, GSTK1, GUK1, GYG2, HBS1L, HEG1, HELLS, HERC5, HERC6, HFE, HLA-A, HLA-B, HLA-C, HLA-DOA, HLA-E, HLA-F, HLA-G, HNMT, HNRNPDL, HPGDS, HSD3B2, HSPA2, HSPA6, HTR1D, ICA1, ICAM1, ID4, IDO1, IFI16, IFI27, IFI35, IFI44, IFI44L, IFI6, IFIH1, IFIT1, IFIT2, IFIT3, IFIT5, IFITM1, IFITM2, IFITM3, IFNA21, IGFBP5, IGFLR1, IL15, IL15RA, IL1R2, IL32, IL7, IRF1, IRF7, IRF8, IRF9, ISG15, ISG20, ITGB3, IVD, JAK2, JUNB, JUP, KALRN, KCNAB1, KCNG1, KCNJ2, KDELR3, KDM8, KIF1C, KIR2DL4, KLF2, KLF4, KRT15, KRT19, KRT5, L3MBTL1, LAMP3, LAP3, LGALS3BP, LILRB1, LIPF, LONP2, LOX, LRRC1, LRTM1, LSR, LTBP1, LXN, LY6E, LY86, MAFF, MAGEC1, MAGEC2, MAP3K19, MAP7D3, MAPT, MCAM, MCL1, MDC1, MEGF9, MEP1B, MICALL1, MMP24, MMP26, MPPE1, MT1H, MT1HL1, MTM1, MTTP, MUC4, MX1, MX2, NADK, NAMPT, NBN, NCAM1, NCOR2, NF1, NFE2L3, NIPAL2, NMI, NMNAT2, NNMT, NPAT, NPC1, NT5DC2, NUCB1, OAS1, OAS2, OAS3, OASL, OCM2, OGFR, OLFML2A, OPRD1, OPTN, OR1G1, OR2H1, P3H4, PACRG, PACSIN3, PADI3, PALLD, PARP12, PARP3, PAX2, PCDHA10, PCSK6, PDE4D, PDLIM3, PDPK1, PDX1, PDZD8, PHF11, PHLDA2, PLA1A, PLAAT4, PLAT, PLAUR, PLCH2, PLPP3, PLSCR1, PLXNB1, PMAIP1, PMCH, PML, POLG, POU6F1, PPL, PPP1R3C, PRDM1, PRMT8, PRRG3, PRSS23, PSMB10, PSMB8, PSMB9, PSME1, PSME2, PTGER3, PYGO1, RAB3B, RAB40B, RAE1, RALGPS1, RAP1GAP, RARRES1, RCAN3, REEP1, RFPL2, RIGI, RNF125, RNF19B, RNF24, RNFT1, ROR1, ROR2, RREB1, RTP4, SAMD9, SAMHD1, SCNN1A, SCNN1G, SCYL3, SECTM1, SELPLG, SEMA3F, SERGEF, SERPING1, SEZ6L, SFXN3, SHFL, SLC12A4, SLC14A2, SLC15A2, SLC15A3, SLC25A28, SLC29A3, SLC2A3, SLC35A3, SLC7A8, SLC9A7, SLCO1A2, SLIT3, SNX1, SOCS1, SOCS3, SORBS1, SORL1, SOX9, SP100, SP110, SP140L, SQOR, SRPK2, SRY, SST, ST3GAL2, ST8SIA4, STAT1, STAT2, STAT3, STYK1, SYNJ2, TAP1, TAP2, TAPBP, TAPBPL, TBC1D13, TBX1, TCL1B, TDRD7, TENT5C, TGM2, THRA, TIMP4, TLL1, TLN2, TLR3, TM2D1, TMEM140, TMEM63A, TMOD2, TNFRSF1B, TOP1, TOX, TPSAB1, TRABD, TRAFD1, TRANK1, TREX1, TRIM14, TRIM21, TRIM22, TRIM31, TRIM38, TRIM5, TRIM62, TTLL3, TUBA1A, TYMP, UBA7, UBE2L6, UBL3, UCP2, UGCG, UNC93A, UPK3B, USP18, UTY, VASH2, WARS1, WDR25, XAF1, XCL1, ZC3HAV1, ZFP36, ZFR2, ZMYND10, ZNF230, ZNF277, ZNF287, ZNF3, ZNF335, ZNF688, ZNF701, ZNF804A, ZSCAN9
Column: 40168_2015_133_MOESM9_ESM.docx-0-Gene_Name

Genes (487): ABHD6, ACAP2, ACSL5, ADAM11, ADAM20, ADAM22, ADAMTS2, ADAMTS6, ADAMTS7, ADAR, ADCY1, ADGRE1, ADGRV1, ADH1B, AGAP2, AGTPBP1, AGXT, AHNAK, ALPG, ALPK3, ALPP, ANGPT1, ANKRD2, AOX1, AP1G2, AP1M2, AP4E1, AP5Z1, APBB1IP, APOL1, APOL2, APOL3, APOL6, AQP3, ARB2A, ARHGEF26, ARID5B, ARL4C, ART4, ATF3, ATG16L1, ATP10D, ATP2C2, ATP4A, B2M, BAAT, BACH1, BATF3, BCO1, BMP2, BMP6, BMPR1B, BSPRY, BST2, BTN3A2, BTN3A3, BTRC, C1R, C1RL, C1S, C3, CADPS, CALB1, CALCOCO2, CASP1, CASP4, CASP7, CAT, CCDC68, CCL8, CCND2, CCNP, CD22, CD2AP, CD38, CD40, CD47, CD6, CD74, CD86, CD8B, CDC14A, CDC42EP4, CDK18, CDKN1C, CEACAM1, CEP152, CERK, CFH, CHI3L1, CIB2, CLDN3, CLEC1B, CLTB, CNTN1, CNTNAP2, COL1A1, COL4A3, CPE, CPM, CRH, CRYAB, CSF2, CST2, CSTF2T, CTDSPL, CTNND2, CTSL, CTSS, CTSZ, CUL3, CUL9, CXCL2, CXCL3, CXCL5, CYLD, CYP27A1, CYP3A43, CYP3A5, CYTH1, DDX60, DEPTOR, DIDO1, DIO2, DKK3, DNAJC4, DOCK4, DOCK9, DOK3, DPT, DPYD, DRAM1, DSCAM, DUOX2, EFS, EGR2, EIF2AK2, ELF4, EML2, EPHX2, ERAP1, ERAP2, ERCC8, ERP44, EVC, FAM204A, FANCA, FAS, FBLN1, FGF1, FGF9, FGFR2, FGFR4, FLT3LG, FOSL2, FOXN3, FUT4, FUT9, FYN, FZD10, GAB1, GABBR1, GAL3ST1, GAP43, GATA3, GBP1, GBP2, GCM1, GDNF, GDPD5, GH1, GH2, GKN1, GLS, GMIP, GNL3L, GOLGA8A, GPRC5B, GREM1, GRK4, GSTK1, GUK1, GYG2, HBS1L, HEG1, HELLS, HERC5, HERC6, HFE, HLA-A, HLA-B, HLA-C, HLA-DOA, HLA-E, HLA-F, HLA-G, HNMT, HNRNPDL, HPGDS, HSD3B2, HSPA2, HSPA6, HTR1D, ICA1, ICAM1, ID4, IDO1, IFI16, IFI27, IFI35, IFI44, IFI44L, IFI6, IFIH1, IFIT1, IFIT2, IFIT3, IFIT5, IFITM1, IFITM2, IFITM3, IFNA21, IGFBP5, IGFLR1, IL15, IL15RA, IL1R2, IL32, IL7, IRF1, IRF7, IRF8, IRF9, ISG15, ISG20, ITGB3, IVD, JAK2, JUNB, JUP, KALRN, KCNAB1, KCNG1, KCNJ2, KDELR3, KDM8, KIF1C, KIR2DL4, KLF2, KLF4, KMT2D, KRT15, KRT19, KRT5, L3MBTL1, LAMP3, LAP3, LGALS3BP, LILRB1, LIPF, LONP2, LOX, LRRC1, LRTM1, LSR, LTBP1, LXN, LY6E, LY86, MAFF, MAGEC1, MAGEC2, MAP3K19, MAP7D3, MAPT, MCAM, MCL1, MDC1, MEGF9, MEP1B, MICALL1, MMP24, MMP26, MPPE1, MT1H, MT1HL1, MTM1, MTTP, MUC4, MX1, MX2, NADK, NAMPT, NBN, NCAM1, NCOR2, NF1, NFE2L3, NIPAL2, NMI, NMNAT2, NNMT, NPAT, NPC1, NT5DC2, NUCB1, OAS1, OAS2, OAS3, OASL, OCM2, OGFR, OLFML2A, OPRD1, OPTN, OR1G1, OR2H1, P3H4, PACRG, PACSIN3, PADI3, PALLD, PARP12, PARP3, PAX2, PCDHA10, PCSK6, PDE4D, PDLIM3, PDPK1, PDX1, PDZD8, PHF11, PHLDA2, PLA1A, PLAAT4, PLAT, PLAUR, PLCH2, PLPP3, PLSCR1, PLXNB1, PMAIP1, PMCH, PML, POLG, POU6F1, PPL, PPP1R3C, PRDM1, PRMT8, PRRG3, PRSS23, PSMB10, PSMB8, PSMB9, PSME1, PSME2, PTGER3, PYGO1, RAB3B, RAB40B, RAE1, RALGPS1, RAP1GAP, RARRES1, RCAN3, REEP1, RFPL2, RIGI, RNF125, RNF19B, RNF24, RNFT1, ROR1, ROR2, RREB1, RTP4, SAMD9, SAMHD1, SCNN1A, SCNN1G, SCYL3, SECTM1, SELPLG, SEMA3F, SERGEF, SERPING1, SEZ6L, SFXN3, SHFL, SLC12A4, SLC14A2, SLC15A2, SLC15A3, SLC25A28, SLC29A3, SLC2A3, SLC35A3, SLC7A8, SLC9A7, SLCO1A2, SLIT3, SNX1, SOCS1, SOCS3, SORBS1, SORL1, SOX9, SP100, SP110, SP140L, SQOR, SRPK2, SRY, SST, ST3GAL2, ST8SIA4, STAT1, STAT2, STAT3, STYK1, SYNJ2, TAP1, TAP2, TAPBP, TAPBPL, TBC1D13, TBX1, TCL1B, TDRD7, TENT5C, TGM2, THRA, TIMP4, TLL1, TLN2, TLR3, TM2D1, TMEM140, TMEM63A, TMOD2, TNFRSF1B, TOP1, TOX, TPSAB1, TRABD, TRAFD1, TRANK1, TREX1, TRIM14, TRIM21, TRIM22, TRIM31, TRIM38, TRIM5, TRIM62, TTLL3, TUBA1A, TYMP, UBA7, UBE2L6, UBL3, UCP2, UGCG, UNC93A, UPK3B, USP18, UTY, VASH2, WARS1, WDR25, XAF1, XCL1, ZC3HAV1, ZFP36, ZFR2, ZMYND10, ZNF230, ZNF277, ZNF287, ZNF3, ZNF335, ZNF688, ZNF701, ZNF804A, ZSCAN9
Column: 40168_2015_133_MOESM9_ESM.docx-0-Ensembl_ID

Paper: PMC4678663
